Source: Rummagene, which extracts columns of genes from supplementary tables. Genes are given as human symbols even where the study used another organism, and not in the table's order.

Genes (131): CTCF, EGR2, EGR3, FEZF1, GLI4, GLIS1, GTF3A, IKZF3, KLF1, KLF10, KLF12, KLF14, KLF15, KLF7, MAZ, MYNN, MZF1, OSR2, PATZ1, PRDM1, PRDM6, SCRT1, SNAI1, SP1, SP2, SP4, YY1, ZBTB12, ZBTB14, ZBTB18, ZBTB26, ZBTB42, ZBTB48, ZBTB6, ZFP28, ZFP3, ZFP42, ZFP64, ZFP82, ZIM3, ZNF121, ZNF134, ZNF136, ZNF140, ZNF146, ZNF16, ZNF175, ZNF18, ZNF184, ZNF189, ZNF200, ZNF213, ZNF214, ZNF22, ZNF224, ZNF250, ZNF257, ZNF260, ZNF263, ZNF264, ZNF273, ZNF280A, ZNF281, ZNF30, ZNF317, ZNF320, ZNF322, ZNF324, ZNF329, ZNF331, ZNF33A, ZNF34, ZNF341, ZNF35, ZNF350, ZNF354A, ZNF37A, ZNF382, ZNF384, ZNF394, ZNF41, ZNF415, ZNF418, ZNF419, ZNF436, ZNF449, ZNF45, ZNF454, ZNF467, ZNF490, ZNF502, ZNF513, ZNF524, ZNF528, ZNF543, ZNF547, ZNF549, ZNF554, ZNF563, ZNF574, ZNF582, ZNF586, ZNF594, ZNF595, ZNF596, ZNF610, ZNF667, ZNF669, ZNF675, ZNF677, ZNF680, ZNF684, ZNF692, ZNF708, ZNF71, ZNF76, ZNF768, ZNF770, ZNF774, ZNF778, ZNF784, ZNF8, ZNF816, ZNF85, ZNF98, ZSCAN16, ZSCAN22, ZSCAN29, ZSCAN30, ZSCAN31, ZSCAN5C
Column: supp_gr.209643.116_Supplemental_Table_S3.xlsx-table-Symbol; supp_gr.209643.116_Supplemental_Table_S1.xlsx-Sheet1-Symbol
Caption: Supplemental Material

Genes (118): EGR2, EGR3, FEZF1, GLI4, GLIS1, GTF3A, IKZF3, KLF1, KLF10, KLF12, KLF14, KLF15, KLF7, MAZ, MYNN, MZF1, OSR2, PATZ1, PRDM1, SCRT1, SNAI1, SP2, YY1, ZBTB12, ZBTB14, ZBTB18, ZBTB26, ZBTB42, ZBTB48, ZBTB6, ZFP28, ZFP3, ZFP42, ZFP64, ZFP82, ZIM3, ZNF121, ZNF134, ZNF136, ZNF140, ZNF146, ZNF16, ZNF175, ZNF18, ZNF184, ZNF189, ZNF200, ZNF213, ZNF214, ZNF22, ZNF224, ZNF250, ZNF257, ZNF263, ZNF264, ZNF273, ZNF280A, ZNF281, ZNF30, ZNF317, ZNF320, ZNF322, ZNF324, ZNF329, ZNF331, ZNF33A, ZNF34, ZNF341, ZNF35, ZNF350, ZNF354A, ZNF37A, ZNF382, ZNF394, ZNF418, ZNF419, ZNF436, ZNF449, ZNF45, ZNF454, ZNF467, ZNF490, ZNF502, ZNF513, ZNF524, ZNF528, ZNF547, ZNF549, ZNF554, ZNF563, ZNF574, ZNF582, ZNF594, ZNF595, ZNF596, ZNF610, ZNF667, ZNF669, ZNF675, ZNF677, ZNF684, ZNF692, ZNF708, ZNF71, ZNF76, ZNF768, ZNF770, ZNF778, ZNF784, ZNF8, ZNF816, ZNF85, ZNF98, ZSCAN16, ZSCAN22, ZSCAN30, ZSCAN31, ZSCAN5C
Column: supp_gr.209643.116_Supplemental_Table_S7.xlsx-CRAPome_SAINTexpress_Output-Bait; supp_gr.209643.116_Supplemental_Table_S6.xlsx-PPI_Summary_Table-Bait; supp_gr.209643.116_Supplemental_Table_S6.xlsx-PPI_Fold_Change_SPC_Matrix-Unnamed_0; supp_gr.209643.116_Supplemental_Table_S5.xlsx-Interactions_with_nuclear_preys-Bait_GeneName; supp_gr.209643.116_Supplemental_Table_S5.xlsx-Unfiltered_list_of_interactions-Bait_GeneName
Caption: Supplemental Material

Genes (220): ACTR8, ADNP, AHCTF1, AKAP8L, ANKRD28, ANKS3, ANXA11, ARFGAP1, BACH1, BAZ1A, C19orf47, C1QBP, CAMK2B, CAMK2D, CAMK2G, CARM1, CASK, CCAR2, CCDC6, CCDC86, CD2AP, CDC73, CENPB, CHAMP1, CHD4, CMAS, CMTR1, COIL, COPS8, CREBBP, CSNK1E, CTBP1, CTBP2, CTNNB1, CTR9, CTSB, CUL1, CUL3, DAP3, DCAF7, DDX18, DDX20, DDX49, DDX50, DDX52, DIMT1, DNAJA3, DNAJB6, DVL2, DYNLL1, EP300, ERBIN, FHL3, FTO, GAR1, GLYR1, GRB2, GRWD1, GTF3C2, GTF3C3, GTF3C4, GTF3C5, GTF3C6, GYS1, H1-0, H1-10, HCFC1, HDAC1, HDAC2, HDGF, HECTD1, HMGA1, HMGN2, HSPH1, HUWE1, INO80, IQGAP2, IRF2BP1, IRF2BP2, IRF2BPL, IWS1, KDM1A, KIF23, KLF7, KNOP1, KPNA1, KPNA3, KPNA4, KRI1, KRR1, LANCL1, LAS1L, LENG8, LEO1, LIG3, LMNA, MAP7D1, MAPK1, MCM6, MIB1, MIDN, MRPS23, MRPS31, MRPS33, MRPS9, MYH6, NACC1, NAP1L5, NDUFS3, NFRKB, NOL9, NPM2, NUCKS1, NUP155, NUP160, NUP205, NUP210, PABPN1, PAF1, PAK1IP1, PAWR, PCM1, PELP1, PGM3, PML, PNMA2, POGZ, PPP2CA, PPP3CA, PPP4C, PPP6R3, PRC1, PRKCA, PSMC3, PSMC5, PSMD3, RACK1, RAD18, RBM42, RBM45, RCOR1, RCOR3, RFC1, RIPK4, RPRD1B, RRP1B, SART3, SAV1, SCAND1, SCML1, SCRIB, SEH1L, SH3KBP1, SKI, SKIC8, SQSTM1, SRP19, SUFU, TCOF1, TES, TEX10, TLE1, TLE3, TLE5, TOP2B, TP53BP1, TP73, TPR, TPX2, TRIM27, TRIM28, TRIM39, TRIOBP, TRIP6, TSPYL2, TXK, UBTF, UBXN4, UCHL5, UPF2, USP11, USP7, WDR26, XRCC1, XRCC3, YTHDC2, ZBTB12, ZBTB16, ZBTB18, ZBTB35, ZBTB40, ZBTB6, ZFP30, ZKSCAN1, ZKSCAN3, ZKSCAN8, ZMYM2, ZNF136, ZNF146, ZNF217, ZNF225, ZNF227, ZNF234, ZNF24, ZNF274, ZNF280B, ZNF446, ZNF45, ZNF460, ZNF467, ZNF516, ZNF546, ZNF574, ZNF669, ZNF724, ZNF768, ZNF805, ZRANB2, ZSCAN18, ZSCAN5B
Column: supp_gr.209643.116_Supplemental_Table_S10.xlsx-Sheet1-Prey_Protein; supp_gr.209643.116_Supplemental_Table_S5.xlsx-Interactions_with_nuclear_preys-Prey_GeneName
Caption: Supplemental Material

Genes (375): ACOT7, ACTR8, ADNP, AHCTF1, AHCYL1, AKAP8L, ALG1, ALYREF, AMACR, ANKRD28, ANKS3, ANXA11, AP1B1, AP1G2, ARFGAP1, ARL1, ARVCF, ASAP2, ASS1, BACH1, BAZ1A, BCKDK, C19orf47, C1QBP, CAMK2B, CAMK2D, CAMK2G, CAPN2, CAPZA1, CAPZB, CARM1, CASK, CCAR2, CCDC6, CCDC86, CD2AP, CDC73, CDH2, CENPB, CENPV, CHAMP1, CHD4, CLPB, CMAS, CMSS1, CMTR1, COIL, COPA, COPE, COPS8, COX5A, CREBBP, CRYZ, CSNK1E, CTBP1, CTBP2, CTNNA1, CTNNB1, CTPS1, CTR9, CTSB, CUL1, CUL3, DAP3, DCAF7, DCTN2, DDX18, DDX20, DDX21, DDX49, DDX50, DDX52, DHPS, DHX15, DIAPH1, DIMT1, DKC1, DNAJA1, DNAJA2, DNAJA3, DNAJB6, DNM2, DVL2, DYNLL1, ECH1, EP300, EPM2AIP1, ERBIN, ESYT1, FBL, FBN2, FHL3, FLAD1, FTO, FTSJ1, GALK1, GAR1, GFPT1, GGA2, GGNBP2, GLDC, GLYR1, GNL3, GRB2, GRWD1, GTF3C1, GTF3C2, GTF3C3, GTF3C4, GTF3C5, GTF3C6, GTPBP1, GYS1, H1-0, H1-10, HCFC1, HDAC1, HDAC2, HDGF, HECTD1, HIBADH, HMGA1, HMGN2, HSPH1, HUWE1, IMPDH2, INO80, IPO8, IQGAP2, IRF2BP1, IRF2BP2, IRF2BPL, IWS1, KBTBD6, KDM1A, KHDRBS1, KIF11, KIF23, KIF7, KLF7, KNOP1, KPNA1, KPNA3, KPNA4, KPNA6, KRI1, KRR1, LANCL1, LAS1L, LENG8, LEO1, LIG3, LIN7C, LMNA, LRP1, LRRC1, LZTS2, MAP7D1, MAPK1, MCCC2, MCM6, MCM7, MDC1, MGME1, MIB1, MIDN, MKI67, MRPS10, MRPS16, MRPS17, MRPS18B, MRPS2, MRPS22, MRPS23, MRPS24, MRPS25, MRPS26, MRPS27, MRPS28, MRPS31, MRPS33, MRPS34, MRPS35, MRPS5, MRPS6, MRPS7, MRPS9, MTCL1, MTCL2, MTHFD1L, MYH10, MYH6, MYH9, NACC1, NAP1L5, NBAS, NDUFA5, NDUFS3, NFRKB, NME7, NOL6, NOL9, NOLC1, NPM2, NT5DC2, NTPCR, NUBP2, NUCB2, NUCKS1, NUMA1, NUP155, NUP160, NUP205, NUP210, NWD1, OPA1, P4HA1, PABPN1, PAF1, PAK1IP1, PARP1, PAWR, PCDHGB3, PCM1, PDCD11, PDCD2L, PDCD6, PDHA1, PDHB, PELP1, PGM3, PLD3, PML, PNMA2, POGZ, POLDIP3, POLG2, POLRMT, PPP2CA, PPP2R1A, PPP2R2A, PPP3CA, PPP3R1, PPP4C, PPP4R1, PPP6R3, PRC1, PRDX4, PRKCA, PRMT5, PRMT9, PSMC3, PSMC5, PSMD3, PTCD3, PYCR3, RAB34, RACK1, RAD18, RBM42, RBM45, RCN2, RCOR1, RCOR3, RFC1, RIPK4, RNH1, RPL10, RPL4, RPRD1B, RPS2, RRP1B, RUVBL1, RUVBL2, SARS2, SART3, SAV1, SCAND1, SCML1, SCRIB, SEH1L, SEPHS1, SH3KBP1, SKI, SKIC8, SLC39A7, SPTB, SQSTM1, SRP19, STK3, STUB1, SUCLA2, SUFU, SYNCRIP, TASOR2, TBC1D15, TCOF1, TES, TEX10, THAP12, THG1L, TIMM50, TIMM9, TLE1, TLE3, TLE5, TOP2A, TOP2B, TP53, TP53BP1, TP73, TPR, TPX2, TRIM27, TRIM28, TRIM39, TRIO, TRIOBP, TRIP6, TSPYL2, TXK, UBE2A, UBE4A, UBTF, UBXN4, UCHL5, UPF2, USP11, USP34, USP7, USP9X, VPS39, WDR26, WDR6, WDR77, XRCC1, XRCC3, XRCC5, XRCC6, YTHDC2, ZBTB12, ZBTB16, ZBTB18, ZBTB35, ZBTB40, ZBTB6, ZFP30, ZKSCAN1, ZKSCAN3, ZKSCAN8, ZMYM2, ZMYM4, ZNF136, ZNF146, ZNF217, ZNF225, ZNF227, ZNF234, ZNF24, ZNF274, ZNF280B, ZNF446, ZNF45, ZNF460, ZNF467, ZNF516, ZNF546, ZNF574, ZNF669, ZNF724, ZNF768, ZNF805, ZRANB2, ZSCAN18, ZSCAN5B
Column: supp_gr.209643.116_Supplemental_Table_S6.xlsx-PPI_Summary_Table-PreyGene; supp_gr.209643.116_Supplemental_Table_S5.xlsx-Unfiltered_list_of_interactions-Prey_GeneName
Caption: Supplemental Material

Genes (55): ZFP28, ZFP82, ZIM3, ZNF136, ZNF140, ZNF175, ZNF18, ZNF184, ZNF189, ZNF213, ZNF214, ZNF224, ZNF250, ZNF257, ZNF263, ZNF264, ZNF273, ZNF30, ZNF317, ZNF320, ZNF324, ZNF331, ZNF33A, ZNF34, ZNF350, ZNF354A, ZNF37A, ZNF382, ZNF394, ZNF418, ZNF419, ZNF436, ZNF45, ZNF454, ZNF490, ZNF528, ZNF547, ZNF549, ZNF554, ZNF563, ZNF582, ZNF595, ZNF596, ZNF610, ZNF667, ZNF669, ZNF675, ZNF677, ZNF684, ZNF708, ZNF778, ZNF8, ZNF816, ZNF85, ZNF98
Column: supp_gr.209643.116_Supplemental_Table_S9.xlsx-KRAB-Bait
Caption: Supplemental Material

Genes (61): EGR2, EGR3, FEZF1, GLI4, GLIS1, GTF3A, IKZF3, KLF1, KLF12, KLF14, KLF15, KLF7, MAZ, MYNN, MZF1, OSR2, PATZ1, PRDM1, SCRT1, SNAI1, SP2, ZBTB12, ZBTB14, ZBTB18, ZBTB26, ZBTB42, ZBTB48, ZBTB6, ZFP3, ZFP42, ZFP64, ZNF121, ZNF134, ZNF146, ZNF16, ZNF200, ZNF22, ZNF280A, ZNF281, ZNF322, ZNF329, ZNF341, ZNF35, ZNF449, ZNF467, ZNF502, ZNF513, ZNF524, ZNF574, ZNF594, ZNF692, ZNF71, ZNF76, ZNF768, ZNF770, ZNF784, ZSCAN16, ZSCAN22, ZSCAN30, ZSCAN31, ZSCAN5C
Column: supp_gr.209643.116_Supplemental_Table_S9.xlsx-non-KRAB-Bait
Caption: Supplemental Material

Genes (86): EGR2, FEZF1, GLI4, KLF10, KLF7, MAZ, MZF1, OSR2, SP1, SP2, ZBTB42, ZBTB6, ZFP28, ZFP3, ZFP64, ZFP82, ZNF121, ZNF134, ZNF136, ZNF140, ZNF146, ZNF16, ZNF18, ZNF184, ZNF189, ZNF200, ZNF213, ZNF214, ZNF22, ZNF224, ZNF250, ZNF260, ZNF263, ZNF264, ZNF273, ZNF30, ZNF317, ZNF320, ZNF322, ZNF324, ZNF329, ZNF33A, ZNF34, ZNF35, ZNF350, ZNF354A, ZNF37A, ZNF382, ZNF394, ZNF41, ZNF415, ZNF418, ZNF436, ZNF45, ZNF454, ZNF467, ZNF502, ZNF513, ZNF528, ZNF543, ZNF547, ZNF549, ZNF554, ZNF563, ZNF574, ZNF582, ZNF594, ZNF595, ZNF610, ZNF667, ZNF669, ZNF675, ZNF677, ZNF680, ZNF684, ZNF692, ZNF708, ZNF774, ZNF8, ZNF816, ZNF85, ZNF98, ZSCAN22, ZSCAN29, ZSCAN30, ZSCAN5C
Column: supp_gr.209643.116_Supplemental_Table_S11.xlsx-Table-Protein1
Caption: Supplemental Material

Genes (87): EGR3, IKZF3, KLF1, KLF14, MZF1, OSR2, PATZ1, SP1, SP2, SP4, ZBTB18, ZBTB26, ZFP28, ZFP3, ZFP64, ZFP82, ZIM3, ZNF134, ZNF140, ZNF146, ZNF16, ZNF175, ZNF18, ZNF184, ZNF189, ZNF200, ZNF214, ZNF22, ZNF224, ZNF250, ZNF257, ZNF260, ZNF273, ZNF30, ZNF317, ZNF322, ZNF324, ZNF329, ZNF331, ZNF33A, ZNF34, ZNF350, ZNF37A, ZNF382, ZNF394, ZNF41, ZNF415, ZNF418, ZNF419, ZNF436, ZNF45, ZNF454, ZNF467, ZNF490, ZNF502, ZNF528, ZNF543, ZNF547, ZNF549, ZNF554, ZNF563, ZNF574, ZNF582, ZNF586, ZNF594, ZNF595, ZNF596, ZNF610, ZNF667, ZNF669, ZNF675, ZNF677, ZNF680, ZNF684, ZNF708, ZNF71, ZNF768, ZNF774, ZNF778, ZNF8, ZNF816, ZNF85, ZNF98, ZSCAN22, ZSCAN29, ZSCAN30, ZSCAN31
Column: supp_gr.209643.116_Supplemental_Table_S11.xlsx-Table-Protein2
Caption: Supplemental Material

Paper: PMC5131825
